Gene lists read by software from the paper's tables and supplementary files (Rummagene). Names were converted to human gene symbols, whatever the organism studied; row order is not kept.

Genes (11): DUOX2 DUOXA2 GNAS JAG1 NKX2-1 NKX2-5 PAX8 SLC26A4 TG TPO TSHR
Column: IJNS-11-00098.nxml-Table_2-Gene

Paper: PMC12550986
